Paper: PMC10248074
Gene lists read by software from the paper's tables and supplementary files (Rummagene). Names were converted to human gene symbols, whatever the organism studied; row order is not kept.

Column: fcvm-10-1183181.nxml--Gene
Caption: the inflammatory response or those that are involved in the modulation of lipid pathways (**Table 1**)  Vascular disease-related genes that are regulated by DNA methylationABCA1KLF2p66shceNOSBAX, AMXA5, cIAP-1PDGFER-αER-βIGF2FOXP3KLF4CETPSMAD7
Genes (8): ABCA1, CETP, FOXP3, IGF2, KLF2, KLF4, NOS3, SMAD7

Column: fcvm-10-1183181.pdf-3-Target_mRNA
Genes (19): ABCA1, GATA6, HDAC4, IL10, IL6, IRF5, JAZF1, KLF4, KLF5, LPL, LTBP1, NPAS3, RHOB, SIRT1, SMAD3, SOCS3, TJP1, TLR4, TRPC3
